Gene lists read by software from the paper's tables and supplementary files (Rummagene). Names were converted to human gene symbols, whatever the organism studied; row order is not kept.

Genes (5): TNF IL10 IL2 IL6 CCL2
Column: v1.xml-Table_1-Serum_pg_mL

Paper: PMC5235949
